Paper: PMC6869510
Gene lists read by software from the paper's tables and supplementary files (Rummagene). Names were converted to human gene symbols, whatever the organism studied; row order is not kept.

Column: fonc-09-01243.nxml--Unnamed_0
Caption: (“CCL11,” “COL4A5,” and “EMCN”) in diffuse type were determined and nominated as “3-gene signature” (**Table 1**)  The univariate and multivariate Cox regression analysis between 10 robust markers and OS in diffuse type GCCCL11RORACOL4A5A2MTENT5CTLR8NR4A3TUSC3ACKR4EMCN
Genes (10): EMCN NR4A3 TENT5C ACKR4 RORA A2M CCL11 COL4A5 TUSC3 TLR8

Column: Table_3.XLSX-Table_S3-Table_S3_Prognosis-related_candidate_genes_picked_out_from_DEGs_in_intestinal_type; Table_6.XLSX-intestinal-Table_S6_The_univariate_and_multivariate_Cox_regression_analysis_between_10_candidate_genes_and_OS
Caption: 2B and Table S2, and 10 candidate genes in intestinal type (Figure 2B and **Table S3**)  Click here for additional data file
Genes (10): PLEKHS1 PCSK9 PDZK1IP1 STIL SLC2A1 PPL DEPDC1 CDCA3 DHCR7 KLK6

Column: Table_2.XLSX-Table_S2-Table_S2_Prognosis-related_candidate_genes_picked_out_from_DEGs_in_diffuse_type
Caption: (P < 0.05) were picked out from DEGs in diffuse type (Figure 2B and **Table S2**)  Click here for additional data file
Genes (213): GPR155 TCF4 BNC2 CSRP2 SOBP COLEC12 CYBRD1 OLFML3 AKT3 TLR8 GYPC FBLN5 CNRIP1 MEOX2 PDE7B MAP2 EML1 RNF150 CRISPLD1 FBXL7 ZCCHC24 CX3CR1 ADGRL2 RORA ITGBL1 ADH1B TENT5C DPT CLDN11 KLF12 CCDC80 CHRDL1 PRKACB MITF RUNX1T1 DACT1 CLU OMD TCEAL7 GNG2 NCAM1 DCLK1 LTBP2 PPP1R12B C1R SERPINE2 RIMS1 NAP1L3 CHRDL2 CD200 SPON1 TMEM178A KIT NDN SHE SYT11 SBSPON SERPINF1 HACD4 CAPN6 PDE5A ZFPM2 LRCH2 GUCY1A1 COL8A1 VAMP1 FNBP1 ASPN LTBP1 SCN7A TWIST1 C7 CAV1 SYNC FILIP1L GUCY1B1 SGCD EPHA3 GPM6B C1orf54 RGS4 PDZRN4 GNB4 TNC TMEM47 CXCL12 DPYSL3 RBMS3 COL4A6 HPGDS HTR2B SRPX MZB1 C14orf132 SETBP1 FBN1 TMEM100 CFH C1QTNF7 C1S SCN4B PTGIS ROR1 NBEA ATP8B2 PDK4 DMD EFEMP1 COL14A1 SMAD9 GNG11 CDH11 ITPR1 ABCA8 FHL1 FRMD6 CCDC69 ECRG4 SYNE1 P2RY12 SFRP2 MAMDC2 PRUNE2 CPED1 LDB2 JAM2 ITGA9 KCNMA1 NR4A3 MAN1C1 WFDC1 A2M GNAL ERG EBF1 PDLIM3 SERPING1 FBLN1 PLN CNTN4 TNFRSF17 PDE1A LMO3 DIXDC1 OGN TSPYL5 ACKR4 RECK LOC728392 SEPTIN6 JCHAIN THBS4 MEF2C NEXN RGS5 EMCN VAT1L PDZRN3 SSBP2 ASB2 COL4A5 RFTN1 PCDH18 TIMP3 PRKD1 MN1 AOC3 CGNL1 ARHGAP24 FRY MPPED2 PLA2G4C MRGPRF EPHA7 PTGER3 TMTC1 FAT4 SMOC2 FGF2 GPRASP1 CAVIN2 FABP4 FOXF1 PTN SESN3 CCL11 BICC1 KCNT2 CPE ANK2 KCNJ8 SPARCL1 RAI2 RCAN2 ECM2 HECTD2 SVEP1 TUSC3 ADAMDEC1 FOXP2 AKAP12 NIBAN1 LAMA2 PLAC9 SFRP4 DDR2 GREM2 KCNE4 PRIMA1 ZMAT1 FAM13C MFAP4 ITGA8
